Paper: PMC9492672 (part 13 of 35)
Gene lists read by software from the paper's tables and supplementary files (Rummagene). Names were converted to human gene symbols, whatever the organism studied; row order is not kept.

Column: 41467_2022_33140_MOESM5_ESM.xlsx-322320_3_data_set_6842449_rh6lh-OLI_PG_m8
Caption: segregation, we identified pathways that are differentially weighted in each microglia subtype using gene module**2**  Supplementary Data 2
Genes (571): AARS1, ABCA1, ABHD17C, ABHD8, ACTN2, ACTR2, ADAMTS3, ADGRL2, AGAP2, AGAP3, AGL, AIP, ALOX15, AMPH, ANK1, ANO3, APC2, ARHGAP20, ARHGDIA, ARHGEF9, ARPC2, ARPP19, ARPP21, ARX, ASGR2, ATAD2, ATP13A2, ATP1A1, ATP2A2, ATP2B1, ATP2B2, ATP6V1B1, ATP6V1B2, B4GALNT1, B4GALT6, BAIAP2, BARX2, BCL11A, BHLHE40, BLOC1S6, BLTP3B, BRINP1, BRINP2, BRINP3, BRPF3, BSCL2, BTBD3, BTBD8, BTC, BUB3, C1QL3, C1orf115, C3orf18, CA10, CA11, CABP1, CACNB1, CACNB3, CAMK1, CAMK2A, CAMK2B, CAMK4, CAMKK1, CAMKK2, CAP2, CAPZA2, CARS1, CAVIN3, CBX6, CCDC82, CCDC85A, CCKBR, CD99L2, CDC40, CDC42EP5, CDH18, CDK14, CDK16, CDK5, CDS1, CELF3, CELF4, CELSR2, CENPV, CERK, CHAC1, CHN1, CHPF, CHSY3, CIB2, CIPC, CKAP4, CKB, CLIP1, CLIP3, CLSTN1, CLSTN3, CLVS1, CLVS2, CMYA5, CNFN, CNNM1, CNRIP1, CNTN4, COCH, CORO1A, CORT, CPLX2, CPNE4, CPNE5, CREG2, CRMP1, CRYM, CSPG5, CTNNAL1, CTSB, CYFIP2, CYRIA, CYSTM1, DACH1, DACT2, DCK, DDN, DDX3X, DENND1B, DIAPH2, DIRAS2, DKK1, DKK3, DLGAP4, DLX1, DMD, DMXL2, DNM1, DNPH1, DPF1, DUSP1, DUSP6, DUSP8, DYNC1I1, EAPP, ECM1, EEF1A2, EFHD2, EFR3A, EGR1, EGR2, EGR3, EGR4, ELAVL2, ELAVL4, ELMOD1, ELOVL4, EMX1, ENC1, ENO2, ENSA, ENTPD4, EPB41, EPB41L4B, EPHA10, EPHA5, EPHA7, EPHX4, ERICH3, ESRRA, ESRRG, ETS2, EXTL2, FABP3, FAIM2, FAM171B, FAM3C, FAM81A, FBXL15, FBXW7, FEM1B, FEZF2, FGF13, FHL2, FNBP1L, FSTL5, GABBR2, GABRA1, GABRA2, GABRA4, GABRB2, GABRD, GABRG2, GASK1B, GFRA2, GLRB, GLS, GNAZ, GPD1L, GPI, GPM6A, GPR137, GPR158, GPR176, GPR179, GPR22, GRIA3, GRIA4, GRINA, GRK2, GRK3, GRM1, GUCY1A1, GUCY1B1, H2AZ1, HAPLN4, HAPSTR1, HBQ1, HECA, HECW1, HIVEP2, HK1, HLF, HOMER1, HOOK1, HS3ST2, HSPA12A, HTR1B, HTR2A, ICA1, ICAM5, ID2, INPP4B, IPCEF1, IPO7, IQSEC1, IQSEC2, IQSEC3, IRAK1, IRGQ, ITGB1, JAK1, JAKMIP1, KBTBD2, KCNA2, KCNC1, KCNC2, KCNC3, KCNH7, KCNIP2, KCNJ3, KCNK12, KCTD16, KHDRBS2, KHDRBS3, KIAA0513, KIF5B, KIFAP3, KLC1, KLF10, KLF9, KLHDC9, KLHL23, KNDC1, L1CAM, LAMP5, LARP1B, LDB2, LGI1, LHX2, LIN28B, LIN7A, LINGO1, LMO3, LMO4, LMO7, LMTK2, LONRF1, LPL, LRP3, LRRC4, LRRK2, LRWD1, LY6H, LZTS1, LZTS3, MAF, MAL2, MAP1A, MAP1B, MAP2, MAPK4, MARF1, MATK, MCF2, MCTP1, MECP2, MEF2A, MEF2C, MFN2, MICAL2, MKX, MMD, MME, MMP16, MN1, MOXD1, MPP7, MRAS, MSL3, MTMR14, MTMR6, MTPN, MYH10, MYT1L, NAGK, NAMPT, NAPA, NAV3, NCALD, NCDN, NCEH1, NCK2, NDFIP2, NECAB3, NECTIN3, NEK10, NELL2, NGEF, NIPAL2, NLE1, NPEPPS, NPTX1, NPTXR, NPY, NR1D2, NR1H2, NR2F1, NR4A2, NRCAM, NRGN, NRIP3, NRN1, NRXN2, NSG2, NUAK1, NWD2, NXPH3, NYAP1, OGA, OIT3, OLFM1, OPN3, OPRK1, OPRL1, OTUB1, OXR1, PACSIN1, PAK1, PAM, PCLO, PCSK1, PCSK2, PCYT1A, PDE12, PDE1A, PDE7B, PDGFB, PDLIM7, PDP1, PDYN, PENK, PER1, PFKP, PHF24, PHYHIP, PIANP, PIK3R1, PINK1, PIP4K2B, PKIG, PKNOX2, PLCB1, PLEKHA5, PLEKHJ1, PLK2, PLPPR4, PLPPR5, PNKD, PNPLA7, POU6F2, PPARGC1A, PPFIA2, PPP1R1B, PPP1R9B, PPP3CB, PPP4R4, PPTC7, PRDM2, PRDM8, PRKAR2B, PRKCB, PRKCG, PRPF19, PRRT2, PSTPIP1, PTGFRN, PTGS1, PTK2B, PTPN5, PTPRN, PTPRZ1, PXYLP1, RAB15, RAB18, RAB6A, RANBP2, RAP1GAP2, RAPGEF4, RAPGEFL1, RASGEF1A, RASGRF1, RASGRP2, RBFOX3, RBM24, REEP2, RETREG2, RGS14, RGS4, RGS9, RIMBP2, RIMS2, RIMS4, RIT2, RND1, RNF11, RNF145, RNF185, RNF44, RNF6, RPH3A, RTN2, RTN4R, RTN4RL2, RUNDC3A, RUNDC3B, SACS, SATB1, SATB2, SBK1, SCAMP5, SCG3, SCN1A, SCN2A, SCN2B, SCN3A, SCN8A, SCRT1, SEMA6B, SEMA7A, SERTAD1, SGSM1, SH2D5, SH3GL2, SLC12A5, SLC16A11, SLC20A1, SLC25A12, SLC25A22, SLC25A46, SLC30A1, SLC30A6, SLC32A1, SLC34A3, SLC35F1, SLC36A1, SLC38A11, SLC39A10, SLC4A10, SLC60A1, SLC6A17, SLCO1C1, SLITRK1, SLITRK4, SMG8, SMYD2, SORL1, SSX2IP, ST6GALNAC6, ST8SIA3, STAC2, STAMBPL1, STAT6, STEAP2, STRBP, STUM, STXBP1, STYK1, SV2A, SV2C, SYBU, SYN1, SYN2, SYNPO, SYNPR, SYP, SYT1, SYT13, SYT2, SYT4, SYT5, TAFA1, TAFA2, TAMALIN, TBL1X, TBR1, TCEAL5, THRB, TLCD3B, TMEM151B, TMEM200C, TMEM25, TMEM255B, TMEM59L, TMEM91, TOMM34, TOX, TPD52L1, TPM1, TRERF1, TRIB2, TRIM21, TRIM46, TSC22D1, TSPAN13, TTC3, TTC39B, TTC9, TTC9B, TUBA4A, TUSC3, UAP1, UBA1, UBALD1, UBQLN4, UNC79, UNC80, UQCRC1, USF2, USP11, VAV3, VIP, VIPR2, VSTM2A, WDR47, WDR82, WIPF3, WNT10B, WNT7A, WSB2, XK, YJEFN3, ZBTB11, ZDHHC23, ZEB1, ZFAND5, ZMYND11, ZMYND19, ZNF248, ZNF365, ZNF385A, ZNF385B, ZNF711, ZNF804B, ZNRF3

Column: 41467_2022_33140_MOESM5_ESM.xlsx-322320_3_data_set_6842449_rh6lh-OLI_PG_m9
Caption: segregation, we identified pathways that are differentially weighted in each microglia subtype using gene module**2**  Supplementary Data 2
Genes (497): AAGAB, AASDHPPT, ABCC6, ABHD16A, ABI3BP, ABITRAM, ACSM3, ADAM18, ADAMTS6, ADAR, ADCY8, ADI1, AGBL5, AK5, AK8, AKAP14, ALDH1A2, ALDH7A1, ALOX12, ALPK2, ANGPT2, ANGPTL2, ANKRD54, ANXA5, APOBEC2, ARG2, ARRDC5, ASCC2, ASIP, ASPHD1, ASPN, ATAD5, ATF6B, ATG2A, ATG4B, ATP13A5, ATP8B1, B4GALT1, BAG3, BAG4, BAZ1A, BCL2L11, BCL2L14, BHLHE41, BICC1, BMAL2, BPHL, BSDC1, BTN2A1, C11orf24, C11orf65, C12orf56, C12orf57, C15orf40, C17orf78, C18orf63, C1orf141, C2orf42, C9orf57, CA6, CABYR, CAPN12, CC2D2A, CCDC152, CCDC178, CCDC179, CCDC183, CCDC3, CCNB2, CCNC, CCNE2, CCNI2, CD80, CDC23, CDK7, CDKN3, CEACAM20, CEBPZOS, CENPE, CENPP, CEP295, CEP57, CEP63, CERS5, CFAP299, CFAP43, CHD3, CHLSN, CHRFAM7A, CIBAR1, CLHC1, CLMP, CLN6, CLPSL1, CLSPN, CNGB1, CNMD, CNOT10, CNTD1, CNTNAP5, COBLL1, COL11A1, COL19A1, COL27A1, COL4A3, COL6A6, CPB2, CS, CSE1L, CSRNP2, CWF19L1, CXCL17, CYP2B6, CYP3A4, DCAF10, DCAF4, DCDC1, DCLRE1C, DGCR8, DIMT1, DIXDC1, DKKL1, DLEU7, DNAH7, DNAH9, DNAJC2, DOK3, DPCD, DRC9, DSCC1, DUOX1, DYDC1, DYNC2I1, DZANK1, E2F5, EHMT2, EIF2AK1, EIF4ENIF1, ELK3, ENKUR, ENO4, EPHB2, ERN1, ERO1B, ESR2, EXD1, EXOSC10, EYS, FAAH2, FAM149B1, FAM78A, FANCI, FBF1, FETUB, FGD5, FGF10, FILIP1L, FIRRM, FLT1, FLVCR2, FMO5, FSD2, GABRR2, GALK2, GCA, GCNT7, GHR, GINM1, GKAP1, GLIPR1, GLS2, GNPDA2, GON4L, GPR149, GPR156, GPSM2, GRM6, GRM8, GSS, GTF2IRD1, HAUS5, HBB, HFE, HMBOX1, HNMT, HNRNPUL1, HOXD3, HPSE2, HRG, HROB, HSDL2, HSF5, HTR2B, HTR4, IFIT2, IFIT3, IFT54, IGF2BP3, IGSF6, IKZF3, IL1RAPL2, ING4, INIP, INSYN2A, IQCK, IQUB, IRAK1BP1, ITGA11, ITIH2, JHY, KBTBD12, KCNAB1, KCNH1, KCNJ13, KCNQ1, KDELR3, KIAA1671, KLB, KLHL11, KLHL5, KLK4, KLK5, KRAS, KRT10, KRT23, LHFPL3, LIG4, LIMA1, LOX, LOXL2, LPIN1, LRCH4, LRRC19, LRRC34, LRRC36, LRRC39, LRRC9, LRRCC1, LRRTM3, LTA4H, LTF, MAN2C1, MAP2K1, MAP3K15, MCMDC2, MED8, MEGF11, METAP2, METTL14, MFSD6, MIB2, MINPP1, MKRN2, MORC3, MPHOSPH10, MPL, MRPL19, MRPS35, MSMP, MYH11, MYH6, MYO15A, MYOT, MYOZ2, NAA20, NANS, NAPEPLD, NAPSA, NCAPG2, NCBP2, NDUFAF6, NEK11, NEMP2, NEXN, NKAPL, NLRP1, NME9, NOD2, NR6A1, NRP1, NSUN7, NUDCD2, NUP205, NXPE1, OGN, OMD, OTC, OVOL3, PACRG, PACSIN2, PALB2, PALLD, PARD6G, PARM1, PDCD7, PDE5A, PDE6C, PDZRN4, PEA15, PEX16, PGAP3, PHF19, PIGB, PIGF, PIGH, PIP, PJVK, PKD1L3, PKD2L2, PKHD1, PLCE1, PNKP, POLD1, POLE2, POLR1E, PP2D1, PPARGC1B, PPP1R3E, PPP2CA, PPP2R3A, PPP2R3C, PRC1, PRDM15, PRKD2, PRKD3, PROSER1, PRTFDC1, PSMA8, PSMG4, PTBP3, PTGR1, PTS, PTTG1, PYM1, RAB40C, RAF1, RANBP3L, RAPH1, RASA1, RBCK1, RBM18, RBM34, RBM4B, REEP5, RELB, RFC4, RFTN1, RFX5, RGS20, RHBDD3, RIDA, RIGI, RMC1, RMP64, RNF121, RNF123, RNF175, RP9, RRAGC, RSPO2, RTP4, RUNX2, RUSF1, RXFP2, S100A12, S100A8, SAP30, SAV1, SCAP, SCEL, SCRN3, SCUBE3, SEC61A2, SELENOO, SERPINB8, SERPIND1, SETDB1, SH2B3, SH2D4A, SHOC1, SLC16A8, SLC22A4, SLC22A5, SLC24A1, SLC28A2, SLC2A2, SLC2A5, SLC30A8, SLC35E1, SLC37A1, SLC47A2, SLC5A10, SLC67A2, SLC6A12, SLC7A14, SLC9B1, SLCO1B1, SLIRP, SMARCD1, SMC4, SNAP29, SOFU1, SOWAHA, SP2, SPATA1, SPATA21, SPATA9, SPECC1, SPINT2, SPMIP4, SQSTM1, ST14, ST6GAL1, STAR, STK32C, STPG2, STX3, SUGCT, SUV39H2, SVIL, SYCP2, TAF4B, TAS2R39, TBX20, TERF2, TEX10, TFB2M, TFEC, TGFB3, TJP3, TLR3, TMEM184C, TMEM220, TMEM51, TMEM53, TMEM63C, TMLHE, TOM1L1, TOMM20L, TOP6BL, TP53I3, TRABD, TRAF1, TRAF3IP2, TRAF3IP3, TRMT10B, TRMT61B, TRPC5, TRPM3, TSR1, TTBK1, TTC4, TUBGCP6, TWNK, TXNRD3, UBE2V2, UQCC5, UROD, USP3, USP45, UTP14A, VEPH1, VPS13A, VPS37A, VSIG8, VWC2L, WASF3, WDR62, WNT2B, WTIP, WWP1, XIAP, YJU2, ZBTB48, ZC3HAV1, ZDHHC15, ZFP69B, ZFPL1, ZFYVE27, ZNF205, ZNF234, ZNF235, ZNF25, ZNF333, ZNF354B, ZNF496, ZNF510, ZNF566, ZNF586, ZNF780B, ZNF783, ZNF821, ZRSR2, ZSCAN12, ZSCAN30, ZSWIM7, ZYG11A

Column: 41467_2022_33140_MOESM5_ESM.xlsx-322320_3_data_set_6842449_rh6lh-OLI_PG_m10
Caption: segregation, we identified pathways that are differentially weighted in each microglia subtype using gene module**2**  Supplementary Data 2
Genes (488): ABCC10, ABCC4, ABHD1, ABR, ABRACL, ACADVL, ACKR1, ACTN3, ACTR1B, ACVRL1, ACYP1, ADAMTS18, ADAMTS9, ADAT1, ADCK5, ADD2, ADGRG6, AFG2B, AGFG2, AGTRAP, AHNAK, AIMP2, AKIRIN1, AKT2, ALDH5A1, ALDH9A1, ALG3, ALKBH7, ANGPTL4, ANKLE1, ANKRD31, ANKRD65, ANO6, ANTXR1, ANXA1, APEH, APOD, APOE, ARHGAP29, ARHGEF26, ARHGEF28, ARHGEF6, ARL3, ARSI, ART3, ASAH1, ASPHD2, ATAT1, ATF7IP2, ATG4A, ATP2B4, B4GALNT4, BAMBI, BFAR, BLTP2, BSG, BTG3, C1QTNF12, C1orf232, C2orf72, C4orf50, C6orf163, CACNA1S, CAGE1, CALCA, CAPN5, CARD19, CAVIN1, CC2D1A, CCDC107, CCDC186, CD63, CD96, CDADC1, CDC25C, CDKN1C, CDON, CEMIP, CEP20, CEP41, CEP57L1, CHCHD5, CHMP2B, CHODL, CIMIP4, CLEC11A, CNIH4, CNNM4, CNTFR, COA8, COL12A1, COL4A1, COPG1, COPS6, COPS7B, CPNE8, CREB3, CREG1, CRTAC1, CSK, CSNK2B, CST3, CST6, CTDP1, CTSA, CTSK, CTSS, CUTA, CUX2, CWC25, CWF19L2, CYB5D2, CYBA, CYC1, CYFIP1, CYP4X1, DAD1, DBF4B, DCTD, DCTN2, DCX, DDB1, DDX18, DDX21, DENND10, DENND4C, DHX34, DKC1, DNAJC8, DOHH, DOK1, DPT, DRAP1, DYNC2I2, EBAG9, EBF1, EBF2, EHD4, EIF2AK4, EIF2S2, EIF3G, ELAVL1, ELOF1, EML3, EMP3, ENKD1, ENPP1, EPB41L5, ERGIC1, ERLIN1, ERLIN2, EXOSC4, FAH, FAM186B, FAP, FBLN1, FHAD1, FILIP1, FLNB, FMOD, FOSL2, FOXP2, FOXP4, FRG1, FRMD8, FTL, FXYD1, FZD4, G6PC3, GABRB3, GAN, GDAP1L1, GMFG, GNS, GOLGA5, GPATCH4, GSTM2, GULP1, GVQW3, GXYLT1, H6PD, HAGHL, HARBI1, HAT1, HCCS, HDLBP, HELB, HM13, HPS3, HPS5, HSPA12B, HYDIN, ID1, IDH3G, IFI6, IFNGR1, IGFBP3, IGFBP5, IGFBP7, IKBIP, IKBKB, IL12B, IL16, ING1, ING5, INKA1, IQCH, ISOC2, ITGA3, ITGA6, ITIH5, ITPRID1, JUN, KCTD18, KICS2, KIF1C, KLF15, KPNA3, KRTCAP2, KTN1, KYNU, LAMC1, LASP1, LAYN, LCMT1, LCP1, LDB1, LEO1, LEPR, LGALS1, LGALS2, LHFPL4, LLPH, LMBR1, LMO2, LMOD3, LPCAT4, LPIN2, LRP10, LRP2BP, LRRC61, LRRC63, LRRC66, LRRC74A, LUC7L3, MALT1, MAMLD1, MBLAC1, MEAF6, MEOX1, MESD, MFHAS1, MGME1, MGST3, MIDN, MIGA2, MITD1, MKNK2, MMP20, MMP28, MOS, MRAP, MRPL53, MRPS5, MRTFB, MSH4, MSN, MSRA, MTMR1, NAB1, NCF2, NDP, NDUFAF8, NDUFB10, NEIL3, NFX1, NHS, NISCH, NKX2-8, NOP14, NOPCHAP1, NOTCH1, NOTCH2, NOXO1, NPAT, NPC2, NQO2, NR0B1, NR2C2AP, NR2E1, NRDE2, NUPR2, OAZ2, OR4K15, OSBP, OVCH1, P4HTM, PAK4, PARP14, PARVB, PAXX, PDCD11, PDE3A, PDE3B, PDGFRA, PDLIM2, PECR, PFDN1, PFKFB4, PGRMC2, PHTF2, PHYH, PIGL, PIGX, PLEKHH3, PLK1, PLXDC2, PLXNA1, PLXNA2, POLG, POLR2G, POLR3D, POP7, POSTN, PPIH, PPM1F, PPOX, PPP5C, PPT1, PRDM11, PRDX1, PRELP, PSMC3, PSTK, PTPN23, PUS7, RAB23, RAB27B, RABGGTA, RADIL, RALB, RAMP3, RANBP3, RAPSN, RARB, RASSF5, RBMS2, RBPMS2, RERG, RFX2, RHBDD2, RHBDL3, RIOX2, RNASEH2C, RND2, RNF8, RNFT1, RPGRIP1, RPL11, RPL9, RPS21, RPS6KA6, RRBP1, S100A1, SAP25, SARAF, SAT1, SCARA5, SDR16C5, SDS, SEC24D, SEC62, SELENOS, SHOC2, SIRAL1, SIRPA, SLC11A2, SLC15A4, SLC25A20, SLC25A39, SLC2A8, SLC5A8, SLC7A11, SLIT2, SON, SP1, SPATS2, SPEF2, SPPL2A, SRPX, SRR, SSR2, STAMBP, STARD5, STK32A, SVIP, SYN3, SYNJ2BP, SYNPO2L, SYPL1, TAF13, TALDO1, TAMM41, TBC1D10A, TBCCD1, TCEA3, TCEANC2, TCF7L1, TEP1, TG, THAP4, THSD4, TICRR, TIMM13, TINAGL1, TKFC, TM7SF2, TMBIM6, TMCO1, TMEM147, TMEM201, TMEM202, TMEM205, TMEM219, TMEM63B, TOM1, TOR3A, TPGS1, TPM4, TRA2B, TRAPPC1, TRIM24, TRIOBP, TRMT2B, TSHZ3, TSKS, TSLIG3B, TSPAN14, TSPAN4, TTC1, TTC36, TUBB2B, TWF2, TXLNA, TXNL4A, TXNRD2, U2SURP, UBE2O, UBXN4, UNC50, UPF2, USH1C, USP30, USP36, UTP4, UTRN, VCAN, VCF2, VCL, VEGFD, VIL1, VPS25, VPS26C, WASF2, WDR1, WDR25, WDR46, WDR74, WNK2, WWC2, WWC3, XPO5, ZBTB1, ZBTB46, ZCCHC10, ZFP30, ZFP64, ZFTRAF1, ZFYVE26, ZKSCAN5, ZNF155, ZNF362, ZNF410, ZNF512, ZNF575, ZNF790, ZSCAN1, ZSWIM4

Column: 41467_2022_33140_MOESM5_ESM.xlsx-322320_3_data_set_6842449_rh6lh-OLI_PG_m11
Caption: segregation, we identified pathways that are differentially weighted in each microglia subtype using gene module**2**  Supplementary Data 2
Genes (438): ABCB8, ABHD10, ACAA2, ACAD9, ACBD3, ACIN1, ACP4, ADAM17, ADH5, AKTIP, ANGEL2, ANKFY1, ANKRD16, ANP32B, APH1B, ARCN1, ARGLU1, ARMC10, ARMCX1, ATG16L1, ATP4A, ATPSCKMT, BCCIP, BCLAF3, BMP2K, BMPR1A, BMS1, BNIP2, BRD1, BRD9, BRMS1L, BTBD7, BUB1B, C18orf54, C6orf89, CAD, CALCOCO2, CAPRIN1, CAPZA1, CBLL1, CBX5, CCDC50, CCDC93, CCNK, CCNT2, CCT4, CD164, CDC37, CDS2, CEP44, CEP70, CHD9, CHORDC1, CHUK, CHURC1, CISD2, CLCN7, CLDND1, CLEC6A, CLINT1, CNOT11, CNP, COPS2, COX15, CPSF3, CRAMP1, CREB1, CRELD1, CRNKL1, CRTC2, CTNNBL1, CUTC, DARS1, DCP1A, DCTN5, DDX17, DDX42, DDX6, DFFB, DHX29, DIDO1, DIP2A, DLST, DMWD, DNAAF10, DNAJB2, DNAJC3, DNM1L, DNTTIP2, DRAM2, DTWD1, DYNC1H1, DYNC1LI2, EDRF1, EEF1AKMT2, EFS, EIF2A, EIF3A, EIF3E, ELMO2, ENDOD1, EPC1, ERCC4, ERMN, ERP29, ESCO2, ESF1, ETF1, EXOG, FAM168B, FANCA, FASTKD2, FBH1, FBXL5, FBXO22, FBXO9, FBXW2, FGFR1OP2, FNDC3B, FRMD4A, FSD1, FUS, FXR1, FYTTD1, G3BP1, GEN1, GJB1, GJB2, GMPS, GNAI3, GNE, GOLGB1, GPALPP1, GPATCH2L, GPN1, GSPT1, GTSE1, HAUS3, HDAC4, HDHD2, HEATR6, HEMK2, HENMT1, HERPUD1, HIBCH, HIRIP3, HNRNPA2B1, HNRNPA3, HNRNPC, HNRNPR, HNRNPU, HP1BP3, HSPA4, HSPA5, IARS2, IER2, IFNAR1, IFT122, IL10RA, IL17RA, ILKAP, INTS8, IPO9, IQCC, IQCE, IRS2, ITGB3BP, JKAMP, KATNBL1, KCNJ2, KIAA0232, KIAA1191, KIF1A, KIF20B, KIF3A, KLF3, KMT5B, KRR1, LAMP1, LARP7, LIG3, LINS1, LSG1, LSM14A, LTAP1, LYRM2, MANF, MAX, METAP1D, MIER3, MISO1, MLH1, MMAA, MMACHC, MOB4, MPHOSPH8, MPRIP, MRPS31, MRS2, MTF2, MTMR4, MTMR9, MTRR, MYNN, NADK, NAE1, NAPG, NBR1, NCOR1, NDEL1, NDUFA10, NDUFAF7, NDUFS1, NELFCD, NFE2L2, NHLRC2, NIPA2, NIPSNAP3A, NOL7, NRBP1, NRBP2, NRDC, NSMCE4A, NUFIP2, NUMA1, NUP50, ODR4, OMA1, OR2AG1, ORC3, OSTF1, P2RY13, PAK2, PANK4, PAPSS1, PAXBP1, PDIA3, PDIA4, PDK2, PDPR, PER3, PIAS1, PIGA, PITHD1, PITPNA, PITPNB, PLA2G12A, PLAGL2, PLCZ1, PLGRKT, PLPP4, PNN, PNPLA8, PNPT1, POLR3F, PPA2, PPM1D, PPWD1, PRKRA, PRMT9, PRP4K, PRR3, PSAP, PSMD11, PSMD5, PSMG1, PSMG2, PTCD3, PUM3, PYROXD1, RAB3GAP2, RAB4A, RABL3, RARS2, RBM17, RBM33, RBM39, RBM45, RBX1, REST, REXO2, RMDN1, RMND5B, RNF14, RNF169, RNF5, RPAIN, RPP30, RPS3A, RRAGB, RRP8, RSBN1L, RSPRY1, RSRP1, RTKN, RWDD1, RWDD4, SAMHD1, SAR1B, SARM1, SART3, SAXO6, SCYL3, SEC61A1, SERPINI1, SETMAR, SF3B3, SFPQ, SGO1, SGPL1, SH3BP5L, SH3GLB1, SHLD2, SIRT7, SLC35B3, SLC38A12, SLC38A2, SLC48A1, SLC9D1, SLTM, SMC1A, SMG5, SMG6, SNAPC3, SPESP1, SPP1, SRPRA, SRRM1, SRRM2, SRSF4, SRSF5, ST7L, STAT1, STK24, STK4, STK40, STMN4, STT3A, STX7, STYX, SUPT16H, SYNJ1, SYNM, TADA1, TAF15, TAF1D, TAX1BP1, TBK1, TBP, TBPL1, TCHP, TCP11L1, TDG, TENT4B, TEX22, TFAM, THEM4, TIGAR, TIMM44, TLN1, TMED5, TMEM106C, TMEM181, TMEM237, TMEM243, TMEM33, TMEM68, TMEM80, TMX1, TOMM40, TOR1AIP1, TP53BP2, TPR, TPST1, TRIAP1, TRIM14, TRIM41, TRIM44, TRIM59, TRMT11, TRMT1L, TSPAN3, TTC19, TUT4, TXNDC9, TXNL1, TYW3, UBA2, UBA5, UBE4A, UBLCP1, UBN2, UEVLD, UFSP2, UTP18, UVSSA, VAMP3, VEZF1, VHL, VIRMA, VPS26A, VPS26B, WARS1, WDR44, WDR5B, WSB1, YIPF6, ZBTB24, ZBTB41, ZC3H13, ZC3H3, ZC3H8, ZCCHC2, ZFC3H1, ZNF180, ZNF184, ZNF22, ZNF221, ZNF24, ZNF254, ZNF256, ZNF273, ZNF354C, ZNF461, ZNF502, ZNF507, ZNF564, ZNF567, ZNF652, ZNF654, ZNF766, ZNF862, ZNF891, ZNFX1, ZNHIT6, ZRANB2, ZSCAN26, ZUP1

Column: 41467_2022_33140_MOESM5_ESM.xlsx-322320_3_data_set_6842449_rh6lh-OLI_PG_m12
Caption: segregation, we identified pathways that are differentially weighted in each microglia subtype using gene module**2**  Supplementary Data 2
Genes (400): A1CF, ABCA13, ABHD12, ABHD3, ABI1, ACCS, ADAMTS15, ADARB2, AFAP1, AFAP1L1, AFF3, AIF1L, AK4, ANGEL1, ANKRD39, ANKUB1, ANO5, ANXA4, ARHGAP12, ARHGAP39, ARHGAP42, ARID3B, ARL15, ARMC3, ARSJ, ASAH2, ASAP2, ATRNL1, BACE2, BCAR3, BCAT1, BICD1, BICDL1, BIK, BTBD9, C12orf42, C1QTNF1, C2CD2, C3orf70, CAB39L, CACNA1B, CACNG4, CADM1, CALCRL, CAPZB, CBX2, CCDC148, CCDC149, CCDC81, CCSER1, CDH10, CDK8, CDKL2, CEP126, CFAP20, CFAP210, CHST15, CHST8, CKMT2, CLEC20A, CLEC4E, COA5, CP, CPQ, CRISPLD1, CRYBG3, CTDSPL, CYP11A1, CYP2C8, CYTIP, DACT3, DCDC2, DDX60, DEMA1, DHX37, DNAAF9, DOCK7, DPYD, DPYSL5, DSC2, DSC3, DTNA, DUSP22, ECHDC1, EEIG2, EFCAB14, EFR3B, EGLN3, EIF4E3, ELN, ELOVL6, ELOVL7, EML6, ENPP6, ETFA, EXOC6, FAM169A, FAM222B, FAR1, FBXL2, FBXO2, FBXO25, FBXO32, FGD3, FGD4, FGF1, FGF2, FGFR2, FLT3, FMN1, FSIP1, FSIP2, GALNT10, GALNT15, GALNT2, GALNT7, GAS2, GASK1A, GDPD5, GK5, GLIS1, GMDS, GMPR, GNA13, GNB1, GOLM1, GPC6, GPR137B, GPR155, GPR180, GPT2, GRID1, HABP4, HEG1, HELLS, HEPACAM2, HIVEP3, HOMER2, HOXA5, HOXD1, HS1BP3, HS3ST5, IGF2BP2, IGSF9, IMPA2, IPPK, IQGAP1, IQGAP2, IRAK4, ITGA2, ITGAV, ITGB5, ITPR3, JADE3, KCNK1, KCNMB4, KCNQ3, KIAA0319, KIF18A, KIF21A, KIF26B, KIF5C, KIRREL1, LAMA2, LCTL, LDAF1, LDB3, LDLRAP1, LGI4, LGR4, LIMK2, LIPA, LMCD1, LPCAT2, LRCH1, LRCH2, LRFN5, LRIG1, LRRC4B, LRRC52, LRRIQ3, LTBP1, MAGI2, MAGI3, MAN1C1, MAP6, MAPK10, MAPRE2, MATCAP2, MBOAT1, MBOAT2, MCC, ME1, MEIS1, METTL15, METTL24, MGLL, MID2, MINDY4B, MMD2, MOCOS, MPPED2, MTCL1, MTHFSD, MTMR11, MTMR7, MTUS1, MTX2, MVB12B, MYLK3, NECAB1, NECAB2, NEGR1, NETO2, NEURL1B, NFE2L3, NLRC5, NMNAT3, NOC3L, NR4A3, NRP2, NRROS, NXPE2, OTOF, PALM, PALS1, PANK3, PANX2, PAPPA, PARD3B, PAX9, PBX3, PCSK6, PDZRN3, PEAK1, PELI2, PGF, PHACTR2, PHC2, PISD, PKP4, PLCH2, PLEKHA6, PLEKHA7, PLEKHG1, PLEKHH2, PLXNC1, PON3, PPA1, PPEF1, PPM1H, PPP2R1B, PPP2R2C, PRELID3A, PREX2, PTPN12, PTPRA, R3HDML, RAB30, RABGAP1L, RAI14, RALGPS2, RASAL2, RASGEF1C, RASSF3, RASSF8, RBMS3, RC3H1, RCAN1, RCAN3, RCOR1, RELL1, RFESD, RGMB, RGS18, RGS7, RHOBTB1, RHOBTB3, RIMKLB, RNF180, RNF217, ROS1, RP1, RSPO4, RTBDN, RXRG, RYR1, SALL3, SAMD4A, SASH1, SCD5, SCIN, SDK1, SDSL, SEL1L2, SEMA4C, SEMA4F, SERPINH1, SESN3, SFMBT1, SGCD, SGMS1, SGMS2, SH3BP5, SH3KBP1, SIAH1, SIAH2, SIDT2, SKAP2, SLAMF6, SLC16A10, SLC22A16, SLC25A21, SLC45A4, SLC6A9, SLCO3A1, SMAD9, SNAI3, SNAP91, SND1, SOBP, SORCS1, SORD, SOX5, SPAG8, SPATA18, SPIRE1, SPMIP2, SPOCK1, ST20-MTHFS, STIL, STK17A, STK33, STX18, STX2, STXBP5L, SUFU, SYCE1, SYDE2, SYNE2, SYT6, TAB1, TBC1D12, TBC1D4, TDRP, TEC, TEKT3, TENM2, TENM3, TES, TESK2, TGFBI, TGIF1, THBS4, THSD7A, THSD7B, TLK1, TMEM123, TMEM150C, TMEM182, TMEM231, TMEM232, TMEM44, TMEM59, TMEM63A, TMEM64, TMTC4, TNS1, TPCN1, TRABD2B, TRAF3, TRAK1, TRMT9B, TRPS1, TTLL1, TXK, UBE2U, UGGT2, UGT2A1, UPK1A, VAPA, VASH1, VASH2, VGLL2, VPS37B, VPS50, VWDE, WDFY4, WHRN, WWC1, XXYLT1, XYLT1, YAP1, YES1, ZC2HC1C, ZDHHC14, ZFAND6, ZNF521, ZNF592, ZWILCH

Column: 41467_2022_33140_MOESM5_ESM.xlsx-322320_3_data_set_6842449_rh6lh-OLI_PG_m13
Caption: segregation, we identified pathways that are differentially weighted in each microglia subtype using gene module**2**  Supplementary Data 2
Genes (247): AAAS, AACS, ABCA2, ABCA7, ABHD17A, ABHD17B, ACAT2, ACSS2, ADAM15, ADAMTS4, ADIPOR2, AGA, AMFR, APBB1, APLP1, ARHGAP22, ASF1A, ATG12, ATG4D, BOP1, BRSK1, C1orf198, CA14, CABLES1, CADM4, CAMK2N2, CANX, CARNS1, CBARP, CCPG1, CD9, CDC42EP1, CDH4, CDKN1B, CELF1, CEP131, CERS2, CHCHD7, CLIP4, CLK1, CLPTM1, CMPK2, COL16A1, CRYAB, CTTN, CXorf38, CYB5B, CYP51A1, DAG1, DEF8, DENND4B, DGCR2, DHCR24, DHCR7, DMPK, DNAJB9, DOCK8, DPYSL2, DUSP7, EFHD1, EIF2B5, ELOVL1, EML2, ENPP4, EPDR1, EPHX1, ERF, FAAH, FAM184A, FAM76A, FBXL14, FDFT1, FIS1, FLNA, FSCN1, GAL3ST1, GART, GATM, GDE1, GIGYF1, GNG8, GOLGA7, GPAA1, GPCPD1, GPM6B, GPR37, GPRC5B, GRIK5, HACL2, HDAC11, HDC, HDX, HMGCR, HMGCS1, HSD17B7, HSP90B1, HTRA1, HYI, IDI1, IGDCC3, IGSF8, IL12RB1, INSIG1, IPO13, ITGA9, IZUMO4, JAM3, KDM5B, KIDINS220, KLK6, LAMP2, LCAT, LDLR, LGI3, LITAF, LMBRD1, LRRC41, LRRC8E, LRRD1, LSS, LZTS2, MAG, MAGT1, MANBA, MBP, MCM7, ME3, MEX3D, MFAP3, MMS22L, MOG, MPDU1, MSL1, MSL2, MSMO1, MVD, MVK, MYH14, NFYA, NIPAL4, NKX2-2, NKX6-2, NLGN3, NPHS2, NT5C2, PACC1, PAFAH1B2, PARVA, PDGFA, PDIA6, PGBD5, PHF12, PLD4, PLEKHB1, PLIN3, PLLP, PLP1, PLXNB1, PLXNB3, PMCH, PMP22, POMGNT1, PON2, PPP1R14A, PPP6R1, PRPF8, PRRG1, PTCH1, PTP4A1, PTP4A2, QDPR, RABGEF1, REEP3, RETREG3, RGCC, RGS6, RHPN1, RNASE1, RNF103, RTN4, RXYLT1, SALL1, SAXO5, SGPP1, SGSM3, SH2D6, SHISA4, SIRAL2, SLC12A2, SLC16A1, SLC22A17, SLC25A29, SLC2A1, SLC45A3, SLC60A2, SLC66A3, SMAD7, SMTN, SNRNP70, SOX10, SPART, SPTLC1, SQLE, SREBF2, SRI, SRSF6, STARD4, STRIP1, SUN1, SYT11, TAPT1, TARS3, TECR, TF, TGFBR2, TKT, TM9SF3, TMC6, TMED10, TMEM120A, TMEM161A, TMEM210, TMEM98, TNK2, TPRN, TRAPPC2L, TRIM13, TRIP6, TSC22D3, TST, TTYH1, TTYH2, TUBB4A, TYRO3, UACA, UMODL1, UNC5B, VWA1, WFDC3, YWHAQ, ZBTB17, ZBTB47, ZC3H11A, ZCCHC24, ZNF276, ZNF358, ZNF771

Column: 41467_2022_33140_MOESM5_ESM.xlsx-322320_3_data_set_6842449_rh6lh-OLI_PG_m14
Caption: segregation, we identified pathways that are differentially weighted in each microglia subtype using gene module**2**  Supplementary Data 2
Genes (43): ADAMTS7, AFAP1L2, ATP6V0A2, BMPER, CARMIL1, CEMIP2, CMTM7, COL9A1, DCT, DYNLT5, GFRA1, GNAL, GNB4, INPP4A, JCAD, KANK1, KIAA1549, KLF12, MAN1A1, MPP4, MPZL1, MYLK, PAK3, PDE2A, PLEKHD1, PROM1, PRTG, RAPGEF1, RNF122, SEMA3D, SLC13A1, SLC1A1, SMTNL2, STRIP2, TBC1D8, TMEM108, TMEM163, TMPRSS11D, TNS3, UBTD1, UNC5C, WBP2NL, WNT9A

Column: 41467_2022_33140_MOESM5_ESM.xlsx-322320_3_data_set_6842449_rh6lh-OLI_PG_m15
Caption: segregation, we identified pathways that are differentially weighted in each microglia subtype using gene module**2**  Supplementary Data 2
Genes (42): ALKBH2, ARHGAP33, ASIC4, ASTN1, ASTN2, ATP8A2, C2orf76, CATSPERT, CCBE1, CCDC91, CNTN5, COLQ, CSF1, E2F3, ENPEP, GPR137C, GTPBP8, HTR7, IMMP2L, ITK, JPH3, KIAA1217, KREMEN1, LAMA5, LDAH, MACROD2, MAP3K2, MIPOL1, MKLN1, NR2F6, PAMR1, PECAM1, PODN, PRKG1, SLC2A13, SNTG1, SRRM4, TENM1, TP63, TRAPPC6B, UNC5D, WHR1

Column: 41467_2022_33140_MOESM5_ESM.xlsx-322320_3_data_set_6842449_rh6lh-OLI_PG_m16
Caption: segregation, we identified pathways that are differentially weighted in each microglia subtype using gene module**2**  Supplementary Data 2
Genes (31): ADAM7, ANXA6, ATP6V0D1, C3, CACNA1D, CCDC24, DLG4, FDXR, FHIP2A, HOGA1, HRH2, IVD, KCNJ6, KCNK9, KCNQ2, MIIP, MLF1, MLIP, MMP24, NAT9, NECTIN4, NLRX1, NRG2, RAB31, ROR1, SHANK1, SPON1, TIMM50, TPD52L2, ZDBF2, ZNF653

Column: 41467_2022_33140_MOESM5_ESM.xlsx-322320_3_data_set_6842449_rh6lh-OLI_PG_m17
Caption: segregation, we identified pathways that are differentially weighted in each microglia subtype using gene module**2**  Supplementary Data 2
Genes (23): ABRA, ALG8, ARHGAP10, CNOT8, COX10, CPSF2, DNAAF4, ICA1L, INSC, IQANK1, KCTD7, LEMD2, NT5E, NXN, OGDHL, PRICKLE3, PRKAG2, RAB2B, RPP14, SLC9A7, SPTA1, WARS2, ZNF124
